Source: Rummagene, which extracts columns of genes from supplementary tables. Genes are given as human symbols even where the study used another organism, and not in the table's order.

Genes (31): LPA, CFH, APOA4, C8A, A2M, C1QC, C4BPA, FGA, FGG, GSN, HPR, C6, HP, C4A, APOL1, AZGP1, PLG, DHX38, HRG, FGB, CLU, APOA1, CFB, TF, FCN3, CD5L, CFHR1, CP, C3, F2, HPX
Column: mmc4.xlsx-Supplementary_Results_4-Unnamed_3
Caption: Supplemental Results 3

Genes (333): ICE1, DNM1, KIAA1549, CFH, SERPINA7, DCD, SFRP2, ITPR1, FCN3, FERMT3, LPA, CNTD1, CNDP1, RAC2, RPS27A, HGFAC, KLKB1, PON1, SELENOP, SPTB, KRT28, HPR, PGLYRP2, APOC1, GAS7, COQ5, MMRN2, KRT5, LGALS3BP, ESF1, HP, VPS13D, C1RL, RYR1, PPBP, HBB, ZG16, RBP4, PROS1, SERPINA3, RSU1, RAC1, MGP, CD44, IGF2, GSN, APOH, PRR11, ABL2, ILDR2, ALB, MYCBP2, GPRASP1, ATP2B4, SPTA1, DOCK5, COMP, MUC5B, C4BPA, IGFBP2, AZGP1, HNRNPUL2, ZNF747, MYH9, LYZ, KRT6A, C5, TF, DHX38, TLN1, OR6M1, KRT10, SLC30A1, VTN, CACNA1D, APCS, LRG1, TTLL13, SERPINA4, SCN2A, CNTN1, IGF1, RANBP2, KCNA5, ACTA2, ANPEP, FRMD4B, ANG, LRRC37A2, SF3B2, KNG1, KIF1B, ITGA9, NBAS, ACTBL2, CA1, C1R, MYL6, PRDX2, CALM1, HDAC4, SRRM1, FCGR3A, PDE1A, JCHAIN, PCOLCE, FLNA, HMCN2, APOC4, ADAR, SLIT3, ZNF141, KIAA0408, DENND3, THBS4, YWHAZ, CBY2, NRGN, SERPIND1, PRKG2, NME1, LAMC2, LCN1, CEP164, CPN2, MASP1, PZP, CPN1, TPM4, SMC1B, THBS1, VCL, GPX3, RAP1B, MUC5AC, ZNF729, C4BPB, KRT14, LRP1, CASP14, MORC2, ITIH4, ZNF175, ARFIP2, VWF, PPP1R9A, AHSG, PLEC, CFP, MTREX, TAGLN2, DMXL2, C1QC, KDM3A, LAMA3, APOL1, SPINK5, RNF20, AGA, SERPING1, S100A8, GOLGB1, MED14, DDTL, PSMD12, PLG, SYNE2, KRT1, HBD, SH3BGRL3, LBP, LRRC37A3, KRT13, HPX, APOD, KRT9, PIP, C1S, PTPN14, HBA1, IGFALS, B2M, PRG4, TOP2B, ATRX, CST6, ADGRF4, BICD1, CA4, SLC14A2, CFAP45, SERPINA1, F2, CEP128, PTGES3, C9, CCER1, C8A, FMNL3, PLTP, TEX14, MYOM1, APOC3, AHNAK, DSP, F10, GLIPR1, PTPRJ, NRXN2, PRDX1, ABCA13, SCLT1, CST3, INSC, A1BG, NRIP1, HECTD1, HRG, C6, FBLN1, C1orf167, SAA4, F13A1, SHBG, ACTB, DENND6B, CLASRP, FCN2, CLCN2, C8G, C7, APOE, OR51E1, RAB3IP, ADAMTS13, PON3, RARRES2, CFD, ETV3, MASP2, KANK2, KRT83, SLF1, F5, CLU, HAO1, MAEA, ORM2, F9, PSMB4, RFX6, EFEMP1, CRISP3, ITIH3, SERPINC1, RIF1, BRD1, KCNN1, PLEKHG6, TTN, APOA4, KRT16, GMFG, TNXB, AMBP, ZNF182, TMA16, NUMA1, KRT6B, CEP350, C4A, ATRN, FGG, RESF1, USP37, CFB, ANKRD31, PROC, CD163, GPLD1, ITIH1, CKAP5, DDX59, ABCC4, CRP, ABHD6, APOM, CFHR5, APOB, MYO18B, CFHR2, FGA, VPS41, F12, CFI, IGL, C8B, SERPINF2, VASN, NLRP1, TPM3, BCHE, C2, TTR, C3, IGLL5, TFRC, FGB, SERPINF1, CP, AGT, APC, GC, A2M, H3C15, FCGBP, SPP2, APOA1, CFHR1, AFM, ZBBX, C1QB, DAXX, DEFA1, MTMR3, APMAP, KALRN, DSC1, KRT2, FN1, CD5L, KHNYN, ITIH2
Column: mmc2.xls-Supplementary_Results_1a-Unnamed_1
Caption: Supplemental Results 1

Genes (96): SH3BGRL3, SERPINF2, HRG, BCHE, HPX, SAA4, ACTB, F2, C4A, CPN1, GPX3, CFHR2, VTN, CFB, TF, AZGP1, C7, APOA4, CFHR1, PLG, FGB, APOA1, KLKB1, APCS, TTR, AMBP, SERPIND1, ITIH2, VWF, APOC4, C8G, C3, C5, PRDX2, FCN2, F10, LRG1, A1BG, THBS4, A2M, CFI, KNG1, HP, IGL, F5, SERPINC1, APOD, GSN, APOL1, C1S, JCHAIN, FGG, ALB, FCN3, CP, APOM, C1QC, RBP4, PON1, ITIH3, C1R, APOB, SERPINA3, PRG4, SPTA1, ORM2, CD5L, FN1, C8A, PPBP, CFH, CFD, ABL2, GPLD1, MMRN2, AFM, ITIH1, C9, PROS1, C4BPA, SPP2, B2M, CLU, C6, DHX38, FGA, LPA, APOH, C2, HPR, ATRN, ITIH4, APOE, SERPINA4, SERPINF1, CRP
Column: mmc2.xls-Supplementary_1b-Unnamed_1
Caption: Supplemental Results 1

Genes (36): ITIH4, HP, C3, CD5L, C6, C4A, ALB, CP, HPX, ITIH3, FGB, FCN3, CLU, PLG, CFH, GSN, C1QC, CFB, FGA, LPA, C4BPA, FGG, APOA4, APOL1, ITIH1, APOA1, F2, ITIH2, A2M, C8A, AZGP1, CFHR1, HRG, TF, HPR, DHX38
Column: mmc2.xls-Supplementary_1c-Unnamed_1
Caption: Supplemental Results 1

Paper: PMC4876903
